Paper: PMC11406183 (part 3 of 3)
Source: Rummagene, which extracts columns of genes from supplementary tables. Genes are given as human symbols even where the study used another organism, and not in the table's order.

Column: BLOOD_BLD-2023-023237-mmc8.xlsx-CIS_BP_MBC-Gene; BLOOD_BLD-2023-023237-mmc8.xlsx-CIS_BP_MBC-motif_name; BLOOD_BLD-2023-023237-mmc8.xlsx-CIS_BP_prePB-Gene; BLOOD_BLD-2023-023237-mmc8.xlsx-CIS_BP_prePB-motif_name; BLOOD_BLD-2023-023237-mmc8.xlsx-CIS_BP_PB-Gene; and 3 more
Genes (793): AHR, AHRR, AIRE, ALX1, ALX3, ALX4, AP5Z1, AR, ARID2, ARID3A, ARID3B, ARID3C, ARID5A, ARID5B, ARNT, ARNT2, ARX, ASCL1, ASCL2, ATF1, ATF2, ATF3, ATF4, ATF5, ATF6, ATF6B, ATF7, ATOH1, ATOH7, ATOH8, BACH1, BACH2, BARHL1, BARHL2, BARX1, BARX2, BATF, BATF3, BBX, BCL11A, BCL11B, BCL6, BCL6B, BHLHA15, BHLHE22, BHLHE23, BHLHE40, BHLHE41, BMAL1, BMAL2, BPTF, BRCA1, BSX, CBFB, CDC5L, CDX1, CDX2, CDX4, CEBPA, CEBPB, CEBPD, CEBPE, CEBPG, CEBPZ, CENPB, CIC, CLOCK, CPEB1, CREB1, CREB3, CREB3L1, CREB3L2, CREB3L3, CREB3L4, CREB5, CREM, CRX, CTCF, CTCFL, CUX1, CUX2, CXXC1, DBP, DBX2, DDIT3, DLX1, DLX2, DLX3, DLX4, DLX5, DLX6, DMBX1, DMRT1, DMRT2, DMRT3, DMRTA2, DMRTC2, DNMT1, DPRX, DRGX, DUX4, DUXA, E2F1, E2F2, E2F3, E2F4, E2F5, E2F6, E2F7, E2F8, E4F1, EBF1, EGR1, EGR2, EGR3, EGR4, EHF, ELF1, ELF2, ELF3, ELF4, ELF5, ELK1, ELK3, ELK4, EMX1, EMX2, EN1, EN2, ENO1, EOMES, EP300, EPAS1, ERF, ERG, ESR1, ESR2, ESRRA, ESRRB, ESRRG, ESX1, ETS1, ETS2, ETV1, ETV2, ETV3, ETV4, ETV5, ETV6, ETV7, EVX1, EVX2, FERD3L, FEV, FEZF1, FEZF2, FIGLA, FLI1, FOS, FOSB, FOSL1, FOSL2, FOXA1, FOXA2, FOXA3, FOXB1, FOXB2, FOXC1, FOXC2, FOXD1, FOXD2, FOXD3, FOXD4, FOXD4L1, FOXD4L3, FOXD4L4, FOXD4L5, FOXD4L6, FOXE1, FOXE3, FOXF1, FOXF2, FOXG1, FOXH1, FOXI1, FOXI2, FOXJ1, FOXJ2, FOXJ3, FOXK1, FOXK2, FOXL1, FOXL2, FOXM1, FOXN2, FOXN3, FOXO1, FOXO3, FOXO4, FOXO6, FOXP1, FOXP2, FOXP3, FOXP4, FOXQ1, FOXS1, FUBP1, GABPA, GATA1, GATA2, GATA3, GATA4, GATA5, GATA6, GBX1, GBX2, GCM1, GCM2, GFI1, GFI1B, GLI1, GLI2, GLI3, GLIS1, GLIS2, GLIS3, GMEB1, GMEB2, GRHL1, GSC, GSC2, GSX1, GSX2, HAND1, HAND2, HBP1, HDX, HES1, HES2, HES4, HES5, HES7, HESX1, HEY1, HEY2, HEYL, HHEX, HIC1, HIC2, HIF1A, HINFP, HIVEP1, HIVEP2, HIVEP3, HLF, HLTF, HLX, HMBOX1, HMG20B, HMGA1, HMGA2, HMX1, HMX2, HMX3, HNF1A, HNF1B, HNF4A, HNF4G, HOMEZ, HOXA1, HOXA11, HOXA13, HOXA2, HOXA3, HOXA4, HOXA5, HOXA6, HOXA7, HOXA9, HOXB1, HOXB13, HOXB2, HOXB3, HOXB4, HOXB5, HOXB6, HOXB7, HOXB8, HOXB9, HOXC10, HOXC11, HOXC12, HOXC13, HOXC5, HOXC6, HOXC8, HOXC9, HOXD1, HOXD10, HOXD11, HOXD12, HOXD13, HOXD3, HOXD4, HOXD8, HOXD9, HSF1, HSF2, HSF4, HSFY1, HSFY2, ID1, ID2, ID3, ID4, IKZF1, IKZF4, INSM1, IRF1, IRF2, IRF3, IRF4, IRF5, IRF6, IRF7, IRF8, IRF9, IRX1, IRX2, IRX3, IRX4, IRX5, IRX6, ISL1, ISL2, ISX, JDP2, JUN, JUNB, JUND, KDM2B, KLF1, KLF10, KLF11, KLF12, KLF13, KLF14, KLF15, KLF16, KLF2, KLF3, KLF4, KLF5, KLF6, KLF7, KLF8, KLF9, KMT2A, LBX1, LBX2, LCOR, LEF1, LHX1, LHX2, LHX3, LHX4, LHX5, LHX6, LHX8, LHX9, LIN54, LMO2, LMX1A, LMX1B, LYL1, MAF, MAFA, MAFB, MAFF, MAFG, MAFK, MAX, MAZ, MBD2, MECOM, MECP2, MEF2A, MEF2B, MEF2C, MEF2D, MEIS1, MEIS2, MEIS3, MEOX1, MEOX2, MESP1, MESP2, MGA, MITF, MIXL1, MLX, MLXIP, MLXIPL, MNT, MNX1, MSC, MSX1, MSX2, MTF1, MXI1, MYB, MYBL1, MYBL2, MYC, MYCL, MYCN, MYF5, MYF6, MYOD1, MYOG, MYPOP, MYRF, MZF1, NAIF1, NANOG, NANOGP8, NEUROD1, NEUROD2, NEUROD4, NEUROD6, NEUROG1, NEUROG2, NEUROG3, NFAT5, NFATC1, NFATC2, NFATC3, NFATC4, NFE2, NFE2L1, NFE2L2, NFE2L3, NFIA, NFIB, NFIC, NFIL3, NFIX, NFKB1, NFKB2, NFYA, NFYB, NFYC, NHLH1, NHLH2, NKX1-2, NOBOX, NOTO, NPAS1, NPAS2, NPAS3, NPAS4, NR0B1, NR1D1, NR1D2, NR1H2, NR1H3, NR1H4, NR1I2, NR1I3, NR2C1, NR2C2, NR2E1, NR2E3, NR2F1, NR2F2, NR2F6, NR3C1, NR3C2, NR4A1, NR4A2, NR4A3, NR5A1, NR5A2, NR6A1, NRF1, NRL, OLIG1, OLIG2, OLIG3, ONECUT1, ONECUT2, ONECUT3, OSR1, OSR2, OTP, OTX1, OTX2, OVOL1, PATZ1, PAX1, PAX2, PAX3, PAX4, PAX5, PAX6, PAX7, PAX8, PAX9, PBX1, PBX2, PBX3, PBX4, PDX1, PGR, PHOX2A, PHOX2B, PITX1, PITX2, PITX3, PKNOX1, PKNOX2, PLAG1, PLAGL1, POU1F1, POU2F1, POU2F2, POU2F3, POU3F1, POU3F2, POU3F3, POU3F4, POU4F1, POU4F2, POU4F3, POU5F1, POU5F1B, POU6F1, POU6F2, PPARA, PPARD, PPARG, PRDM1, PRDM16, PRDM4, PROP1, PROX1, PRRX1, PRRX2, PTF1A, PURA, RARA, RARB, RARG, RAX, RAX2, RBPJ, REL, RELA, RELB, REST, RFX1, RFX2, RFX3, RFX4, RFX5, RFX6, RFX7, RFX8, RHOXF1, RORA, RORB, RORC, RREB1, RUNX1, RUNX2, RUNX3, RXRA, RXRB, RXRG, SCRT1, SCRT2, SCX, SHOX, SHOX2, SIM1, SIM2, SIX1, SIX2, SIX3, SIX4, SIX5, SIX6, SMAD1, SMAD2, SMAD3, SMAD4, SMAD5, SMAD9, SMARCC1, SMARCC2, SNAI1, SNAI2, SNAI3, SOHLH2, SOX1, SOX10, SOX11, SOX12, SOX13, SOX14, SOX15, SOX17, SOX18, SOX2, SOX21, SOX3, SOX30, SOX4, SOX5, SOX6, SOX7, SOX8, SOX9, SP1, SP2, SP3, SP4, SP5, SP6, SP7, SP8, SP9, SPDEF, SPI1, SPIB, SPIC, SPZ1, SREBF1, SREBF2, SRF, SRY, STAT1, STAT2, STAT3, STAT4, STAT5A, STAT5B, STAT6, TAL1, TAL2, TBP, TBPL2, TBR1, TBX1, TBX10, TBX15, TBX18, TBX19, TBX2, TBX20, TBX21, TBX22, TBX3, TBX4, TBX5, TBXT, TCF12, TCF15, TCF21, TCF23, TCF3, TCF4, TCF7, TCF7L1, TCF7L2, TCFL5, TEAD1, TEAD3, TEAD4, TEF, TERF2, TET1, TFAP2A, TFAP2B, TFAP2C, TFAP2D, TFAP2E, TFAP4, TFCP2, TFCP2L1, TFDP1, TFDP2, TFDP3, TFE3, TFEB, TFEC, TGIF1, TGIF2, TGIF2LX, TGIF2LY, THAP1, THAP12, THRA, THRB, TLX1, TLX2, TLX3, TOPORS, TP53, TP63, TP73, TWIST1, TWIST2, UBP1, UNCX, USF1, USF2, VAX1, VAX2, VDR, VENTX, VSX1, VSX2, VTN, WT1, XBP1, YBX1, YBX2, YBX3, YY1, YY2, ZBED1, ZBTB1, ZBTB12, ZBTB14, ZBTB18, ZBTB3, ZBTB33, ZBTB4, ZBTB42, ZBTB47, ZBTB49, ZBTB6, ZBTB7A, ZBTB7B, ZBTB7C, ZEB1, ZFHX2, ZFHX3, ZFP42, ZFX, ZFY, ZHX1, ZIC1, ZIC2, ZIC3, ZIC4, ZIC5, ZKSCAN1, ZKSCAN3, ZKSCAN4, ZNF143, ZNF148, ZNF202, ZNF219, ZNF232, ZNF263, ZNF274, ZNF281, ZNF282, ZNF32, ZNF333, ZNF35, ZNF350, ZNF354C, ZNF384, ZNF410, ZNF423, ZNF524, ZNF589, ZNF652, ZNF683, ZNF691, ZNF713, ZNF740, ZNF75A, ZNF75D, ZNF76, ZNF784, ZSCAN10, ZSCAN16, ZSCAN26, ZSCAN4

Column: BLOOD_BLD-2023-023237-mmc8.xlsx-CIS_BP_MBC-JASPAR_BDD; BLOOD_BLD-2023-023237-mmc8.xlsx-JASPAR_MBC-CIS-BP_BDD; BLOOD_BLD-2023-023237-mmc8.xlsx-CIS_BP_prePB-JASPAR_BDD; BLOOD_BLD-2023-023237-mmc8.xlsx-JASPAR_prePB-CIS-BP_BDD; BLOOD_BLD-2023-023237-mmc8.xlsx-CIS_BP_PB-JASPAR_BDD; and 3 more
Genes (510): ALX3, ARNT2, ASCL1, ATF2, ATF3, ATF4, ATF6, ATF7, ATOH7, BACH1, BACH2, BARHL1, BARHL2, BARX1, BARX2, BATF, BATF3, BCL6, BCL6B, BHLHE22, BHLHE23, BHLHE40, BHLHE41, BSX, CDX1, CDX2, CDX4, CEBPA, CEBPB, CEBPD, CEBPE, CEBPG, CENPB, CLOCK, CREB1, CREB3, CREB3L1, CREB3L4, CREM, CTCF, CTCFL, CUX1, CUX2, DBP, DLX5, DLX6, DMRT3, DMRTA2, DMRTC2, DPRX, DRGX, DUX4, DUXA, E2F1, E2F2, E2F3, E2F4, E2F6, E2F7, E2F8, EBF1, EGR1, EGR2, EGR3, EGR4, EHF, ELF1, ELF2, ELF3, ELF4, ELF5, ELK1, ELK3, ELK4, EMX1, EMX2, EN1, EN2, EOMES, ERF, ERG, ESR1, ESR2, ESRRA, ESRRB, ESX1, ETS1, ETS2, ETV1, ETV2, ETV3, ETV4, ETV5, ETV6, EVX1, EVX2, FERD3L, FEV, FIGLA, FLI1, FOS, FOSL1, FOSL2, FOXA1, FOXA2, FOXA3, FOXB1, FOXC1, FOXC2, FOXD1, FOXD2, FOXE1, FOXF2, FOXG1, FOXH1, FOXI1, FOXK1, FOXK2, FOXL1, FOXN3, FOXO3, FOXO4, FOXO6, FOXP1, FOXP2, FOXP3, GABPA, GATA1, GATA2, GATA3, GATA4, GATA5, GATA6, GBX1, GBX2, GCM1, GCM2, GFI1, GLI2, GLI3, GLIS1, GLIS2, GLIS3, GMEB2, GRHL1, GSC, GSC2, GSX1, GSX2, HAND2, HES1, HES2, HES5, HES7, HESX1, HEY1, HEY2, HIC2, HIF1A, HINFP, HLF, HMBOX1, HNF1A, HNF1B, HNF4A, HNF4G, HOXA1, HOXA13, HOXA2, HOXA4, HOXA5, HOXA6, HOXA7, HOXA9, HOXB13, HOXB2, HOXB3, HOXB4, HOXB5, HOXB6, HOXB7, HOXB8, HOXB9, HOXC10, HOXC11, HOXC12, HOXC13, HOXC8, HOXC9, HOXD10, HOXD11, HOXD12, HOXD13, HOXD3, HOXD4, HOXD8, HOXD9, HSF1, HSF2, HSF4, IKZF1, INSM1, IRF1, IRF2, IRF3, IRF4, IRF5, IRF6, IRF7, IRF8, IRF9, ISL2, ISX, JDP2, JUN, JUNB, JUND, KLF10, KLF11, KLF13, KLF14, KLF15, KLF16, KLF2, KLF3, KLF4, KLF5, KLF6, KLF9, LBX1, LBX2, LEF1, LHX1, LHX2, LHX5, LHX6, LHX9, LMX1A, LMX1B, MAF, MAFA, MAFF, MAFG, MAFK, MAX, MAZ, MEF2A, MEF2B, MEF2C, MEF2D, MEIS1, MEIS2, MEIS3, MEOX1, MEOX2, MGA, MITF, MIXL1, MLX, MLXIPL, MNT, MNX1, MSC, MSX1, MSX2, MTF1, MXI1, MYB, MYBL1, MYBL2, MYC, MYCN, MYF5, MYF6, MYOD1, MYOG, MZF1, NEUROD1, NEUROD2, NEUROG1, NEUROG2, NFATC2, NFATC3, NFATC4, NFE2, NFE2L1, NFIA, NFIB, NFIC, NFIL3, NFIX, NFKB1, NFKB2, NFYA, NFYB, NFYC, NHLH1, NHLH2, NOTO, NR1D1, NR1D2, NR1H4, NR1I2, NR1I3, NR2C1, NR2C2, NR2F1, NR2F2, NR3C1, NR3C2, NR4A1, NR4A2, NR5A1, NR6A1, NRF1, NRL, OLIG1, OLIG2, OLIG3, ONECUT1, ONECUT2, ONECUT3, OSR1, OSR2, OTX1, OTX2, OVOL1, PAX1, PAX3, PAX4, PAX5, PAX6, PAX7, PAX9, PBX1, PBX2, PBX3, PDX1, PHOX2A, PHOX2B, PITX1, PITX2, PITX3, PKNOX1, PKNOX2, PLAG1, POU1F1, POU2F1, POU2F2, POU2F3, POU3F1, POU3F2, POU3F3, POU3F4, POU4F1, POU4F2, POU4F3, POU5F1, POU5F1B, POU6F1, POU6F2, PPARD, PPARG, PRDM1, PRDM4, PROP1, PROX1, PRRX1, PRRX2, RARA, RAX, RAX2, RBPJ, REL, RELA, RELB, REST, RFX1, RFX2, RFX3, RFX4, RFX5, RFX7, RHOXF1, RORA, RORB, RORC, RREB1, RUNX2, RUNX3, RXRB, RXRG, SCRT1, SCRT2, SHOX, SIX1, SIX2, SMAD3, SMAD5, SNAI1, SNAI2, SNAI3, SOHLH2, SOX10, SOX12, SOX13, SOX14, SOX15, SOX18, SOX2, SOX21, SOX4, SOX8, SOX9, SP1, SP2, SP3, SP4, SP8, SP9, SPDEF, SPI1, SPIB, SPIC, SREBF1, SREBF2, SRF, SRY, STAT1, STAT3, TBR1, TBX1, TBX15, TBX18, TBX19, TBX2, TBX20, TBX21, TBX3, TBX4, TBX5, TCF3, TCF4, TCF7, TCF7L1, TCF7L2, TCFL5, TEAD1, TEAD3, TEAD4, TEF, TFAP2A, TFAP2B, TFAP2C, TFAP2E, TFAP4, TFCP2, TFDP1, TFE3, TFEB, TFEC, TGIF1, TGIF2, TGIF2LX, TGIF2LY, THAP1, THRB, TLX2, TP53, TP63, TP73, TWIST1, UNCX, USF1, USF2, VAX1, VAX2, VDR, VENTX, VSX1, VSX2, XBP1, YY1, YY2, ZBED1, ZBTB12, ZBTB33, ZBTB6, ZBTB7A, ZBTB7B, ZBTB7C, ZEB1, ZFP42, ZIC1, ZIC3, ZIC4, ZIC5, ZKSCAN1, ZNF143, ZNF148, ZNF263, ZNF274, ZNF282, ZNF354C, ZNF384, ZNF410, ZNF652, ZNF740, ZNF75D, ZSCAN4

Column: BLOOD_BLD-2023-023237-mmc8.xlsx-JASPAR_MBC-Gene; BLOOD_BLD-2023-023237-mmc8.xlsx-JASPAR_MBC-motif_name; BLOOD_BLD-2023-023237-mmc8.xlsx-JASPAR_prePB-Gene; BLOOD_BLD-2023-023237-mmc8.xlsx-JASPAR_prePB-motif_name; BLOOD_BLD-2023-023237-mmc8.xlsx-JASPAR_PB-Gene; and 3 more
Genes (553): ALX3, ARGFX, ARNT2, ASCL1, ATF2, ATF3, ATF4, ATF6, ATF7, ATOH7, BACH1, BACH2, BARHL1, BARHL2, BARX1, BARX2, BATF, BATF3, BCL6, BCL6B, BHLHE22, BHLHE23, BHLHE40, BHLHE41, BSX, CDX1, CDX2, CDX4, CEBPA, CEBPB, CEBPD, CEBPE, CEBPG, CENPB, CLOCK, CREB1, CREB3, CREB3L1, CREB3L4, CREM, CTCF, CTCFL, CUX1, CUX2, DBP, DLX5, DLX6, DMRT3, DMRTA2, DMRTC2, DPRX, DRGX, DUX4, DUXA, E2F1, E2F2, E2F3, E2F4, E2F6, E2F7, E2F8, EBF1, EBF3, EGR1, EGR2, EGR3, EGR4, EHF, ELF1, ELF2, ELF3, ELF4, ELF5, ELK1, ELK3, ELK4, EMX1, EMX2, EN1, EN2, EOMES, ERF, ERG, ESR1, ESR2, ESRRA, ESRRB, ESX1, ETS1, ETS2, ETV1, ETV2, ETV3, ETV4, ETV5, ETV6, EVX1, EVX2, FERD3L, FEV, FIGLA, FLI1, FOS, FOSL1, FOSL2, FOXA1, FOXA2, FOXA3, FOXB1, FOXC1, FOXC2, FOXD1, FOXD2, FOXE1, FOXF2, FOXG1, FOXH1, FOXI1, FOXK1, FOXK2, FOXL1, FOXN3, FOXO3, FOXO4, FOXO6, FOXP1, FOXP2, FOXP3, GABPA, GATA1, GATA2, GATA3, GATA4, GATA5, GATA6, GBX1, GBX2, GCM1, GCM2, GFI1, GLI2, GLI3, GLIS1, GLIS2, GLIS3, GMEB2, GRHL1, GRHL2, GSC, GSC2, GSX1, GSX2, HAND2, HES1, HES2, HES5, HES6, HES7, HESX1, HEY1, HEY2, HIC2, HIF1A, HINFP, HLF, HMBOX1, HNF1A, HNF1B, HNF4A, HNF4G, HOXA1, HOXA10, HOXA13, HOXA2, HOXA4, HOXA5, HOXA6, HOXA7, HOXA9, HOXB13, HOXB2, HOXB3, HOXB4, HOXB5, HOXB6, HOXB7, HOXB8, HOXB9, HOXC10, HOXC11, HOXC12, HOXC13, HOXC4, HOXC8, HOXC9, HOXD10, HOXD11, HOXD12, HOXD13, HOXD3, HOXD4, HOXD8, HOXD9, HSF1, HSF2, HSF4, IKZF1, INSM1, IRF1, IRF2, IRF3, IRF4, IRF5, IRF6, IRF7, IRF8, IRF9, ISL2, ISX, JDP2, JUN, JUNB, JUND, KLF10, KLF11, KLF13, KLF14, KLF15, KLF16, KLF17, KLF2, KLF3, KLF4, KLF5, KLF6, KLF9, LBX1, LBX2, LEF1, LHX1, LHX2, LHX5, LHX6, LHX9, LMX1A, LMX1B, MAF, MAFA, MAFF, MAFG, MAFK, MAX, MAZ, MEF2A, MEF2B, MEF2C, MEF2D, MEIS1, MEIS2, MEIS3, MEOX1, MEOX2, MGA, MITF, MIXL1, MLX, MLXIPL, MNT, MNX1, MSANTD3, MSC, MSGN1, MSX1, MSX2, MTF1, MXI1, MYB, MYBL1, MYBL2, MYC, MYCN, MYF5, MYF6, MYOD1, MYOG, MZF1, NEUROD1, NEUROD2, NEUROG1, NEUROG2, NFATC2, NFATC3, NFATC4, NFE2, NFE2L1, NFIA, NFIB, NFIC, NFIL3, NFIX, NFKB1, NFKB2, NFYA, NFYB, NFYC, NHLH1, NHLH2, NKX2-2, NKX2-3, NKX2-5, NKX2-8, NKX6-1, NKX6-2, NKX6-3, NOTO, NR1D1, NR1D2, NR1H4, NR1I2, NR1I3, NR2C1, NR2C2, NR2F1, NR2F2, NR3C1, NR3C2, NR4A1, NR4A2, NR5A1, NR6A1, NRF1, NRL, OLIG1, OLIG2, OLIG3, ONECUT1, ONECUT2, ONECUT3, OSR1, OSR2, OTX1, OTX2, OVOL1, OVOL2, PAX1, PAX3, PAX4, PAX5, PAX6, PAX7, PAX9, PBX1, PBX2, PBX3, PDX1, PHOX2A, PHOX2B, PITX1, PITX2, PITX3, PKNOX1, PKNOX2, PLAG1, PLAGL2, POU1F1, POU2F1, POU2F2, POU2F3, POU3F1, POU3F2, POU3F3, POU3F4, POU4F1, POU4F2, POU4F3, POU5F1, POU5F1B, POU6F1, POU6F2, PPARD, PPARG, PRDM1, PRDM4, PROP1, PROX1, PRRX1, PRRX2, RARA, RAX, RAX2, RBPJ, REL, RELA, RELB, REST, RFX1, RFX2, RFX3, RFX4, RFX5, RFX7, RHOXF1, RORA, RORB, RORC, RREB1, RUNX2, RUNX3, RXRB, RXRG, SCRT1, SCRT2, SHOX, SIX1, SIX2, SMAD3, SMAD5, SNAI1, SNAI2, SNAI3, SOHLH2, SOX10, SOX12, SOX13, SOX14, SOX15, SOX18, SOX2, SOX21, SOX4, SOX8, SOX9, SP1, SP2, SP3, SP4, SP8, SP9, SPDEF, SPI1, SPIB, SPIC, SREBF1, SREBF2, SRF, SRY, STAT1, STAT3, TBR1, TBX1, TBX15, TBX18, TBX19, TBX2, TBX20, TBX21, TBX3, TBX4, TBX5, TBX6, TBXT, TCF3, TCF4, TCF7, TCF7L1, TCF7L2, TCFL5, TEAD1, TEAD2, TEAD3, TEAD4, TEF, TFAP2A, TFAP2B, TFAP2C, TFAP2E, TFAP4, TFCP2, TFDP1, TFE3, TFEB, TFEC, TGIF1, TGIF2, TGIF2LX, TGIF2LY, THAP1, THAP11, THRB, TLX2, TP53, TP63, TP73, TWIST1, UNCX, USF1, USF2, VAX1, VAX2, VDR, VENTX, VEZF1, VSX1, VSX2, XBP1, YY1, YY2, ZBED1, ZBTB12, ZBTB14, ZBTB18, ZBTB26, ZBTB32, ZBTB33, ZBTB6, ZBTB7A, ZBTB7B, ZBTB7C, ZEB1, ZFP42, ZFP57, ZIC1, ZIC3, ZIC4, ZIC5, ZKSCAN1, ZKSCAN5, ZNF135, ZNF136, ZNF140, ZNF143, ZNF148, ZNF16, ZNF24, ZNF263, ZNF274, ZNF282, ZNF317, ZNF341, ZNF354C, ZNF382, ZNF384, ZNF410, ZNF449, ZNF460, ZNF528, ZNF652, ZNF682, ZNF684, ZNF740, ZNF75D, ZSCAN29, ZSCAN4
